Paper: PMC12383141
Gene lists read by software from the paper's tables and supplementary files (Rummagene). Names were converted to human gene symbols, whatever the organism studied; row order is not kept.

Column: animals-15-02414.nxml-Table_2-Gene_symbol
Genes (10): CS GAPDH MB MEF2A MEF2C MEF2D MT-CO2 NRF1 SIRT1 TFAM
